Paper: PMC11487074 (part 2 of 3)
Source: Rummagene, which extracts columns of genes from supplementary tables. Genes are given as human symbols even where the study used another organism, and not in the table's order.

Column: 41540_2024_441_MOESM2_ESM.csv--gene
Genes (2157): BTN2A1, AHNAK2, ADRB1, SLC18B1, PREX1, ABCC4, CHRNA4, RHBDL2, BTNL8, SLC23A2, PIP5K1A, HMMR, ABCA3, CNST, MME, SLC39A14, HLA-DMA, BOC, PCDHAC1, RAET1L, SMO, LRRC8E, IL20RB, HSD17B7, BCAP31, PDCD1LG2, GPR153, MICB, RELT, TMEM108, PCDHGB5, RRAD, SLC14A2, ERC1, ABCB1, LRFN4, AMIGO1, SLC2A11, EPHA6, IL9R, ANO3, CDH8, LRIG3, GABRG3, AMOT, APBB1IP, LY96, TMED1, ARL4C, KCNN4, CDH4, TNFRSF13C, PTAFR, LIMA1, SLC6A17, CHRNE, GRIK4, HCN2, TAS2R46, SYK, ROBO2, TM9SF2, LRP8, GPR37, EDNRA, ADGRF3, NEGR1, SCN5A, RYR3, VIPR1, TMEM184C, DRD2, KLRG1, PAQR8, PLEKHH2, EPHB3, LRRN1, EPHB4, CD96, GPR75, LRIT3, NPR2, RHCG, CADM2, LHCGR, MARK2, POMK, CD276, OTOG, SLC19A3, ADGRE2, TSPAN14, EVA1A, STX3, PIK3C2A, ULBP1, SLCO4A1, AAMP, PHEX, SLC6A14, FAS, COL23A1, CDC42SE1, MRC2, DSP, LRP4, UTRN, GSG1L, FZD6, PLCD3, JUP, LPO, CLTC, PLA2R1, LCP1, MARK3, IGF1R, APLP1, CRIM1, ADGRG2, VLDLR, F2RL2, RAB5C, SLC8B1, LY6H, LHFPL4, PARD6A, SLC12A6, ITGA4, CRLF2, ZP4, ORAI3, PSEN2, LRRN4CL, TMED10, RHBDF2, EPHA5, SLC15A3, SCAMP5, TNFRSF10D, LRP1B, ANTXR1, ARL4A, SIGLEC6, OR4D1, ADCY4, NTRK1, SLC46A1, GLRA3, PTPRN2, ATP1A2, SLC1A1, OPN3, SLC7A2, UGT8, FAM171A2, PIK3AP1, HHIP, SVIL, MCAM, PKD1, F11R, LSP1, TFR2, ADGRA3, TP53I13, ATP8A1, MFNG, ECE1, SLCO1B3, CACNA1D, ATRN, SDK1, JPH1, P2RX3, GPR87, SLC17A9, LNPEP, PILRB, FAP, MST1R, SLC9A3, TLN1, SHH, PANX2, APCDD1, GABRQ, CLSTN3, HMCN1, ENPP5, PAK1, IL18R1, SECTM1, PCDHB16, KLRK1, IL1RAP, CLDN3, SLC29A1, MGST2, TRPV2, EVI2B, SLC5A12, SLC44A3, VAPA, TNFRSF11A, ITGB8, FZD4, LRTM1, PTPRU, CTNND1, TRPC4, ABCB5, SIRPB1, GAP43, OR7A17, FKRP, PCDHA9, SLITRK4, RAC3, PEAR1, STEAP2, GIPR, VSTM5, ADAM11, QRFPR, LINGO1, CEACAM19, STX6, SLC2A3, NOTCH4, GPR162, NAGPA, ADORA2A, PRTG, SEMA4C, S100A9, SDCBP, NOD2, DMD, SLC4A2, ULBP2, ERMAP, KCNC1, SLC20A1, DIAPH1, UBE2D3, ETNK1, MLC1, KCNC4, CD1D, LRRC8C, TMEFF2, EVA1C, CD84, OR7E24, ALK, TMEM156, GPRC5C, GRAMD1A, ATP8B1, ICAM5, EFNA5, KCNK1, CNTN3, KCNK5, STX1A, TUSC3, LRRC8D, CD81, LILRB5, TNFSF13B, PCDHGB7, PDE2A, DLG2, SPINT2, ZACN, ADORA2B, GNB1, F2RL3, SLC22A5, SEMA6D, YIPF3, SYT6, KCNS3, ICOSLG, FGFR4, ATP13A3, SEZ6, IGF2R, MARCKS, ABCC8, FCGRT, NOS1, ADD1, TMEM87B, PCDHGA2, ADCY5, TM4SF1, PCDHA12, MUC12, ABCG8, OR10H5, SUSD1, CDC50A, PRRT2, VASN, ITM2C, PMP22, CHST3, KIRREL3, KCNG4, TM2D3, CD99L2, PRR7, CLEC2B, NETO2, PARD3, GALR1, TAS2R20, TIE1, PIK3IP1, PTGER1, TPCN1, SLC6A16, KCNK6, TAS2R19, GINM1, TGFBR2, IZUMO1, PLXDC2, TAS1R3, VIPR2, CPM, CDH19, PCDHGA8, SLITRK2, SYT15, EPB41, GPR146, SLC35A5, SORBS1, CD274, LYSMD3, MPZL3, NCMAP, ENTREP3, SH2B2, PCDHA10, MAGI2, ANO7, CNTN5, OSBPL6, SPPL2A, HTR6, EMB, EMP3, GABRG2, DCBLD1, TMEM144, MSN, EPHB2, CACNA1C, RGMB, RAB13, PGRMC2, ST8SIA4, TM9SF4, RALA, GJC3, NCAM1, OCLN, KLRG2, ITGB5, PTPRK, OR5H14, ABCC1, CKAP4, ADGRB1, SLCO2B1, ICAM3, LPAR6, NUP210, KCNA7, HLA-DRB1, PTPRG, B3GNT3, ASTN2, PTGER2, MARCHF1, SGMS2, KLRC3, P2RY2, CLDN5, RGS2, C11orf24, PSEN1, HAVCR2, MSR1, GALR2, PLP2, LPAR2, ITGAV, SLC39A4, CFAP95, CX3CL1, HM13, ZDHHC20, FNDC4, PTH2R, ZFYVE27, LTB, EREG, GOLM1, C1QTNF1, GGT1, LHFPL2, PCDHAC2, IGDCC3, TMEM123, FFAR1, STX4, KIAA1549L, KCNE5, ENTPD1, CD82, CD320, CHRNA3, TGOLN2, SEMA7A, CANT1, ITPR3, ADGRG1, GJB3, TMEM63A, ELAPOR2, GPM6A, GRAMD1B, OPRD1, CD8A, TENM3, IKBIP, SLC4A8, SLITRK6, SERINC3, SORT1, LDLR, ABCA2, ANO9, TMEM231, PTGDR2, TSPAN1, OR52I1, PLSCR4, FGFR1, EFR3A, TIAM1, DLL3, HSPA8, FLRT2, PTCH1, ABCC11, TMEM182, AMER1, ADCY2, GRIN2D, EPHB6, SLC16A12, TCTN3, GRIK5, TSPAN13, CHRNA10, SLC38A6, SERINC1, VDAC1, PCDHGA6, TNFSF12, LRRC37A2, CLCN6, PRRT3, SLC38A2, SLC43A2, CDK16, ROM1, GPR68, F3, FAM174A, FNDC5, CRB2, SCN3B, KIAA0319L, PCDHB3, BDKRB1, SLC51A, BSG, DCHS2, DSG2, LMTK1, ABCC5, CELSR1, TNFRSF10A, SLC52A3, KCNQ5, RAB35, EEF1A1, SLC26A11, FLRT3, IGSF1, SLCO3A1, FFAR4, SLC41A3, PALS1, RHOC, DUOX1, PLXNA1, SLC20A2, BRICD5, SPN, RET, FLNA, LMF2, DUOXA1, CLDN1, LMTK2, MDGA2, OR56A4, CAP2, KCNA1, GRIN1, KCNQ4, CLDN23, CPD, TSPAN17, CD44, EPHB1, LAMP3, TRPC3, ADGRL2, ADCY1, RTN4R, PODXL, HAS2, MAGI3, GPR107, COL13A1, PALM3, ASIC3, ABCA4, NPY1R, NKAIN1, COL6A2, SLCO5A1, LRRC4B, ITGA2B, PCDHB4, GPR137B, CTNS, WDR13, TTYH3, F2RL1, SLC3A1, GPR176, KCNH5, CD59, LAT, MBP, SIGLEC15, ABCA6, PCDHGC3, CNTNAP3B, PCDHA1, CNNM4, PANX1, SLC9A6, HLA-DRA, PCDHGB1, CELSR3, ITGA8, TBXA2R, KCNK3, MFSD1, SDCBP2, LCK, GPR173, CEACAM1, PIANP, SLC2A10, SLC28A1, CNR1, TMEM219, P2RX7, TRPV1, DCT, EZR, KIT, CRB3, CLPTM1L, PRLR, IQGAP1, LRP1, SCNN1D, GLDN, SLAMF8, LTBR, SLC7A1, KIRREL2, HTR3B, SLC6A6, ZDHHC11, HLA-C, TNFRSF1A, CD226, FAM174B, PRNP, LRP6, PTK7, ITGA2, GP6, ADAM22, MAMDC4, TLR5, MPZL1, PLXNB1, GPNMB, LAIR1, GRIK3, CUBN, LYPD5, C1orf159, B4GALT1, ADAP2, GRK5, RTN4, CD68, CALY, IFIT5, ICAM2, MACF1, TULP3, GABRB3, SLC4A11, ACVR1B, NCAM2, ADGRE5, AXL, DDR2, BST2, ASGR1, TNFRSF25, ZDHHC5, MFSD11, TBC1D30, LPAR3, XPR1, MUC3A, PCDH18, NCR3LG1, TSPAN10, SLC22A17, PKP4, CD33, TNFRSF19, PDGFRA, PALM, PROM2, CSF1, CDH26, GRID1, CHRM5, MAGI1, SNCA, AGER, ERBB2, RELL1, NRG4, ASTN1, SYTL2, GP2, CNR2, SEMA4A, BBS9, KCNH1, TEC, SLC8A2, EHD3, GPRC5A, KCNA2, SLC43A3, CCR10, SDC4, ANXA1, ADRA1D, GALNT10, ROR2, LPAR5, CD46, SUSD6, FLT3, PLXNA2, SHC4, LRRC26, GABRA3, NTNG1, LRRC37A, TM6SF1, TMC7, IL17RE, ADORA1, RRH, CLDN7, STEAP3, RHD, CALHM2, MILR1, SLC24A3, ARL4D, TMEM132A, SLCO2A1, ADCY6, SMAGP, TMEFF1, BST1, SLC52A1, CLMP, DGCR2, TECTA, SLC16A2, FLT1, TMPRSS2, BMPR2, ABCG2, MR1, PTPRS, TTYH2, STEAP4, ATP2C2, PRIMA1, CNTNAP1, DNAJB4, SLC1A5, NOMO3, PARD6B, PCDHB14, FRAS1, CNTN1, BACE1, TNFSF9, SORCS1, ADCY3, SLC15A4, DLK2, VPS28, OR2AG2, SUSD4, PDGFRB, LRP12, CD37, IL11RA, CD177, BTN2A2, RASGRP1, VAMP7, AP2S1, NTRK3, DUSP15, TRPM4, ENTPD3, CDH11, RNF43, P2RY11, TMEM179B, MYLK, YES1, ARF1, ATP2B2, RP2, TAS2R4, SEMA4B, SLC2A14, CACNA1B, ATP1B2, HOMER3, RPRML, EXOC7, SNAP29, TMEM161A, GPR135, IGSF11, SLC10A5, SLC16A7, SLC13A3, BEST1, TRPM3, CD47, SLC39A8, PCDHGA1, KCNT2, TCTN2, ITSN1, IL13RA2, SIRPB2, ADAM17, CLIC4, ZDHHC23, GPRC5B, IGDCC4, XG, LZTS1, SLC39A1, SLAMF7, KLRC2, HRH2, NIPAL4, UST, P2RX6, NRP1, MFSD6, CFLAR, SLC16A9, IL13RA1, ROBO4, SLCO1B1, TNFRSF1B, MUC16, TENM2, LAMP1, GRAMD1C, AAK1, LILRB1, PIGB, SLC7A6, SLC22A23, NRROS, CD163L1, TREM1, IFNGR2, CDCP1, AHNAK, SLC14A1, MXRA8, CYSLTR1, DLL4, CDK5, LRFN1, KCNC3, TNFRSF9, VASP, PVRIG, GABRE, SORL1, PARM1, IL17RA, SIGLEC9, NFAM1, ABHD2, EPHA4, KCNK7, OR6A2, SLC36A1, RYK, AMIGO2, FCGR2A, TNFSF15, PCDHGA10, GABRA2, TSG101, CDON, GPR143, GCC1, KCNH2, PICALM, JPH3, CD302, DCST2, ASIC4, PILRA, KCND1, GPR3, ADGRE1, GPER1, DLL1, EPB41L1, SULF1, ABCA7, ECSCR, LRRTM2, GAB2, IL17RC, RAPH1, ACVR1C, ALG10B, SSTR2, LTB4R, SLC7A10, SNX9, PRKCA, EFNA2, GRIK2, AVPR2, PTPRB, GP1BB, OR4D9, CDIPT, IFNGR1, TM9SF3, MMP15, GRIN2A, RAB11FIP2, TFPI, CCR1, EGFR, KCNK4, PTCHD4, TMEM259, NTM, S1PR2, RAET1E, OR10G3, SLC47A1, CAV1, CMKLR2, GPR78, SLC12A9, SCN1B, MPZL2, STRA6, CNTN4, OR5AU1, KCNB1, ATRAID, TMEM106A, MMD, NEDD4, KCNG2, LHFPL5, AQP5, GDPD5, SEMA6B, GPR35, TSPAN7, SERINC5, MERTK, GPC5, AGTR1, FGFR3, DDR1, ANGPT1, IL12RB2, DYSF, FZD1, TENM1, EPOR, L1CAM, DLG4, NPDC1, TRABD2A, ABCC10, NOMO1, PTPRM, SELPLG, FAM171B, ACKR2, ADRA1B, ROBO1, HLA-F, MCTP2, PLD4, CRB1, KCNQ1, CX3CR1, SCN9A, ATP1B3, LRP3, TMEM204, ITGAX, KCNK12, ABCA13, FER, RAET1G, ESAM, SCARF2, HSP90AB1, SLC11A1, FLRT1, CD72, SPINT1, IGSF8, XK, LY6E, MUC4, HRH4, CD40, GABBR1, OPRK1, SLC2A1, KCNA3, SLC2A12, STOM, DCHS1, ADGRL1, OR2B6, ADRA2A, AREG, PLXNA4, SLC9A9, GPC4, HYAL2, GRPR, MARVELD2, ANK2, LYPD6B, AQP1, PRKCH, HEG1, PDLIM5, CD70, FAT4, TMEM8B, ALCAM, PCDHB12, TRABD2B, CNTFR, CYBB, PSCA, APBB1, PAM, SLC40A1, SLC13A4, ATP10D, PSENEN, SHISA8, P2RX4, AJAP1, HSP90AA1, PTK6, SLC30A5, ACKR3, MAG, TMEM255B, POPDC1, SLC29A2, LYPD3, PDE4A, P4HB, LRIG1, GPR161, SLC30A1, HBEGF, THY1, MEGF8, GNAI3, APLP2, GPR137C, CLSTN1, CD55, IL6ST, LINGO2, ITGA7, SLC6A4, UNC5A, PCDHB11, SLC31A2, ITGB4, ABCA10, ITGB7, PTPRO, SLC35G2, TSPAN6, SLC67A1, BPNT2, PCDH19, NEU1, ITPR1, ZP3, SLC15A2, NFASC, S1PR1, AQP8, RAMP1, CLEC2D, TRPV4, PAG1, TLR4, ATP8A2, LYN, GRIN2C, PCDHA4, CLPTM1, MYO1C, SDK2, SLC29A3, PTPN22, CD34, SMPD1, PCDHB10, SLC28A3, SSTR1, ITGAM, PLXND1, ANO5, SEMA6A, STX2, SLC27A1, TRPV3, TSHR, ATP10A, LRP10, SLC6A15, BEST2, AGRN, HFE, EFCAB14, SCNN1A, SLC9B2, DSC3, CD9, IL33R, ADAM32, TCHP, GNAQ, LIFR, LANCL2, FZD7, ACTN1, CYTH2, IL31RA, CACNA1A, GJA3, SRD5A3, GPR157, MIB1, CLDN4, SLC5A5, UPK1A, ITM2B, IL17RB, DSG3, RNF149, GFRA1, NT5E, SVOP, LMBRD1, APP, BBS1, CXCL16, LILRB3, SUSD2, SIRPG, SEL1L3, MEGF9, DYNC2H1, SLC46A3, NTSR1, KCNMB3, BACE2, CSPG4, PCDH7, CDH1, SCN8A, TLR1, KREMEN2, ENPEP, TNFRSF4, BDKRB2, PGAP6, LVRN, RIPK1, SPG11, TMPRSS7, HYLS1, EPCAM, EPHA8, SLC39A6, CHRNA5, NTRK2, ILK, PLAUR, ADAM9, CD79B, GPR12, IL20RA, TJP3, BTN3A3, CD101, DGKG, LRRC32, CYBA, UPK2, SLC17A7, ANO1, HCN4, SLC38A1, CADM4, TMED4, PCDHGA12, STIM1, TMEM127, EPS8L2, SLC26A2, PTGFRN, CXCR5, DPY19L4, NPR3, LDLRAD3, INSR, TRIP6, NLGN2, CLDN11, PTPRH, PTPRZ1, TMEM184A, NCR3, MAL2, IFITM3, ADA, CD24, CSMD1, PCDH10, PCDHB8, ADAM15, NKAIN3, NRXN2, TXNDC15, EFNA4, TPBG, DAGLA, TSPAN15, ITGA6, PTPN13, RAB23, SGCB, LSR, TTC17, LIPH, ACP3, NCS1, ABCB6, PTK2B, BTN3A2, SLC45A4, LSMEM1, IL2RG, HTR7, COLEC12, RND1, SLC5A6, NKTR, MSLN, PKP2, SHROOM2, AMPH, ACVR1, GABRR2, SLC41A2, CDH3, ROBO3, GPR108, UNC93A, TM9SF1, KCNK9, TM2D1, SCART1, PACSIN3, GLIPR1, CAMK2D, SIDT2, TRPA1, MYO6, ACVR2B, KIAA0319, MYH9, KIAA1549, PICK1, ZP1, TNFRSF21, LIME1, LPAR1, CA12, INAFM2, QSOX2, CNTNAP3, PTPRA, VAMP8, SLC39A9, CD151, RPRM, NRP2, ENO1, LPAR4, NPFFR1, GALR3, OPRL1, PTGIR, USP8, CHRNA9, MUC1, GGT7, SLC16A10, SLC31A1, SLC39A10, SLC22A13, TSPAN5, CCNY, UNC93B1, GYPC, SLC12A4, MYOF, PCDH11X, ITGA5, RAB3B, SHANK1, LIN7C, GGT5, CD38, B2M, TGFBR3, GPR158, PCDHGB3, ADD2, MPZ, NEO1, SPNS3, FLT3LG, FZD3, CDH13, SLC6A20, PTPRE, VSTM4, ADAM21, DAGLB, KITLG, AOC3, GABRD, TMEM63B, SLC2A6, TNFRSF10C, GRM7, FGFR2, ENOX2, SPPL3, ADAM10, EPHA1, BTNL9, EPHA2, PKN1, SLC28A2, SEMA4D, TSPAN2, PSD4, GEM, SLC1A2, IL10RA, CXCR4, OSCP1, ABCG1, FCER1G, ERVMER34-1, PRRT4, BCAM, CD99, PLIN4, LPL, DLG1, SLC38A3, ADGRV1, NCOR2, SERINC2, RAB11A, GPRIN1, PROKR1, SLC44A4, ABCC2, RAPSN, SEMA5A, SLC4A7, NINJ1, PIEZO2, GPR20, NLGN3, PTPRF, HLA-E, GPR19, TRHDE, PTPRN, SLC12A5, POMT1, VN1R1, ANK3, BASP1, C1QBP, MFSD12, MANSC1, PI4KA, PLSCR1, SCN2A, ATP7B, PRX, NOTCH1, SLC26A9, TSPAN31, RASD1, ATP6V0A1, CHIC2, LTK, CACNB2, HYCC2, SLC38A5, SLC6A7, MCOLN3, SULF2, ANO2, PCDHB2, CNNM1, SLC7A8, RYR2, C6orf89, LRRN2, SIGIRR, COL17A1, PPP1R16B, SLC26A8, KCNMB4, SLC38A11, PCDHA11, CAV2, TMEM150A, SLC19A2, NRXN3, SPHK1, KCNS2, NCKAP1, TRPM8, RHOBTB2, EXOC1, CXADR, P2RY1, MMP16, PCDHB9, SLC1A4, HCST, GPR22, NRCAM, EMP1, FLOT1, RAB8A, SLC22A3, ENG, ZNRF3, GPR52, SLC43A1, MFGE8, STYK1, PCDHB6, JAG2, TSPAN9, FCRL2, SYMPK, SDC1, PKD2, CTNNB1, TAS2R30, RHCE, ATP6V0A2, SYTL1, PGAP1, CGN, CNTN2, KCNN2, FLT4, GPR183, SLC2A4, IL6R, KREMEN1, IL15RA, PLXNC1, HLA-A, FAT1, ADAM12, TJP2, TM7SF3, ABCA5, ELFN1, PLXDC1, MDGA1, GJA1, TACSTD2, GNAI1, GJC1, NEURL1, SLC6A3, SLC12A2, DAG1, BMPR1B, ITGA9, DNM2, MEGF10, UNC5B, MAP3K12, ASAH2, PCDH9, RAC1, PIGW, RIMS2, NTSR2, ASIC1, GJA9, SDC2, PLXNA3, KCNE1, STT3A, EMP2, SMIM1, CLCA2, SLC6A11, HLA-B, AQP9, FXYD5, SLC6A8, PTGFR, STRC, ULBP3, KCNJ3, TFRC, FYN, FLVCR2, KCNG3, MRAP2, PLB1, CDH24, VSIG1, RECK, RGMA, CSPG5, LAG3, ITGA3, SLC29A4, SLC22A14, THBD, FCHSD2, RDX, TAS2R43, MGAT5B, MGAM, SLC7A5, PECAM1, TSPAN33, NCSTN, ABCC9, LRRC4, CD6, RHOB, TCAF2, LYPD1, CLDN9, IL17RD, KLRD1, IYD, IFNAR1, LMAN2, NHERF1, EFNA3, PLD1, RAMP3, GABRA5, ITFG1, SLC19A1, MAPKAP1, OR6C4, PITPNM3, OGT, CALR, NHERF2, CSF2RA, AMER2, CHPF2, SLC44A2, OR5K1, PCDH1, ANO6, NLGN1, GRM2, LTB4R2, KCNV1, CACNA1G, ADGRL3, C19orf18, SLC47A2, CACNG2, CDC50B, CD58, MAPT, CAMK2G, CAMK2B, RAMP2, FGFRL1, SLC6A9, KMT2E, HS2ST1, ART4, PCDHA5, SLC9D1, JAM3, S100A6, CDC42SE2, F2R, CTNNA1, PTPRD, GPBAR1, MMGT1, ATP8B2, TJP1, SC5D, LRRC37A3, KCNJ6, ANPEP, FREM2, SLC11A2, SLC22A1, SLC1A6, RNF150, PTGER4, BBS2, ANKS1B, CLDN6, MCOLN1, PXK, GPR62, PCDHB13, DPP4, CHODL, GLRB, PAQR9, ADAM8, STEAP1, RASA3, PTPN4, RHAG, PON2, BTNL3, CPAMD8, PRRG1, TYRO3, GABBR2, ZDHHC4, BFSP1, MMP24, FZD9, GPC1, GPR39, ICAM1, MADCAM1, SLC38A7, CLN3, MAS1, MUC20, CCR6, SUSD3, KCNH3, LSAMP, FADD, CADM1, SEMA6C, TGFBR1, ESYT1, HCAR2, CD109, ROR1, TMPRSS5, POPDC2, CACNA2D1, SYT8, HCN3, GPR85, PLEK2, KCNMA1, CA9, SLC38A12, LYPD8, TMEM67, IGLL1, MC1R, HTR1D, FFAR2, TNFSF4, EPGN, GRM1, SEMA4F, KCND3, ABCG4, S1PR5, PRSS21, SSH1, LTA, NPTN, GPR18, OR1N2, CACNG8, CDH15, BEST4, HEPH, ENOX1, NHS, THBS1, CD14, TAPBPL, ALPL, CYYR1, DAB2IP, ABI1, LAYN, GPC3, MAGT1, MICA, TSPAN12, LRRC8B, GPR82, ANO4, TMEM117, CLDN15, CAMK2A, PODXL2, NRG1, LYPD6, LAX1, PLD3, SLITRK5, SLC23A3, MFAP3, CHRNB1, SMAP1, TSPAN3, ARF6, ESYT2, LRFN3, CDC42, EHD1, B4GALT5, ADIPOR2, GJB2, TNFRSF14, CDHR3, EFNA1, SEMA4G, PLXNB2, NPHS1, TAS2R39, SLC16A1, NLGN4X, SCARB1, MEGF11, LRPAP1, ISLR2, ITGA10, GPM6B, ITGA11, MAP4, MYADM, TAS2R10, KISS1R, NIPAL1, EFNB1, RTN4RL1, GLP2R, DNAJC9, TMEM37, TAS2R31, BAMBI, SNTG2, ESYT3, MFAP3L, GHR, GPR63, PTCH2, USH2A, ITGB3, NTNG2, ADGRD2, PRSS8, SLC5A3, IGSF6, GNAS, LRRN3, LAMP5, CAPNS1, PTPRJ, SRC, WWP1, ABCC6, ADCY9, EFNB3, TMEM184B, ATP2B4, ENPP4, ADAM19, IFNAR2, TMEM154, ITGB1, KCNJ2, MYO10, SLC12A8, TNFRSF18, RAB25, KCNJ10, TGFA, PMEPA1, TTYH1, C5AR2, TMEM131, KCNG1, SLC1A3, AP2M1, RHOA, ABCA1, LRRC15, NRXN1, GPR27, DLG5, GLG1, SLC2A9, HLA-DPA1, TOLLIP, SGCD, MFSD2B, DPP6, TMEM171, KANK1, MFSD2A, SLC2A8, LAMTOR1, SCAMP4, LRRC8A, EPB41L3, TTC7B, NF2, CLCN2, TSPAN4, NRG3, SLC22A4, HCAR3, EHD2, MET, TMEM181, SLC3A2, SLC12A7, KCNE2, NIPAL2, CD22, IL27RA, PCDHGA9, CLDND1, RASD2, OR3A2, CACNG4, TMEM63C, PRMT8, BEST3, PCDHB5, SLC35G5, CCRL2, BTN3A1, SORCS2, CLEC4A, ATP8B4, PCDHGA4, TCIRG1, FZD5, EPHA7, PTGER3, SLC4A4, FAT3, ADRA2C, ANKRD13A, SGCE, DISP2, LY6K, KCNK2, PLXNB3, IFNLR1, PACSIN2, TRPM2, FLVCR1, ATP2B3, VAMP5, ITGAE, PIGN, MYO1G, OSTM1, PDGFC, ATP1A1, FAM171A1, SEZ6L2, CYTH1, IL7R, CHRNA7, SLC26A1, ADGRA2, ITPRIP, CLCN5, DRD4, AKAP11, POMT2, ST14, SLC16A5, PROCR, KCNQ2, IGFLR1, ADGRD1, P2RY6, CSF1R, ATP11A, GRB7, KCNMB1, ERBB3, S1PR3, FES, CDH2, TMEM245, NPTXR, ABCB11, GABRA4, ATP8B3, ITGA1, ST3GAL5, MPP7, HYCC1, LMBR1, PTPRR, ADGRB2, CHRM3, ELFN2, AQP10, LY6D, PCDHGA7, LMBRD2, SLC17A5, ARAP1, PCDHGA11, CD248, CDH6, UNC5C, SLC39A2, THSD7A, OR51M1, NPC1L1, TICAM2, HRH1, SPPL2B, CD63, MFSD8, SLC24A4, MPP1, GDPD2, ATP1A3, FRS2, SLC44A1, CACNA2D2, ACE, CALN1, TMEM145, EPB41L2, C1orf162, ANTXR2, SLC2A13, ATP13A2, RNF13, CSMD2, PKN2, SMPDL3B, SSPN, STAMBP, CNNM3, PARD6G, LGR4, ATP13A1, CDH18, IGSF5, PI4K2A, SCRIB, ADAM23, ABCC3, GNAI2, SNAP23, SCN3A, OR52A1, PCDHGA5, LRP11, TNFRSF10B, STAMBPL1, ACHE, SLC9A2, ERMP1, PLBD2, KCNJ12, PTK2, ATP1B1, TLR6, JPH2, IL10RB, TNK2, PPP1R16A, IFITM2, GPR180, LMBR1L, TNFRSF12A, TAS2R14, KCNQ3, CLDN12, C11orf87, HTR3A, KDR, NRG2, SLC8A1, SKAP1, SHISA9, SYPL1, CD83, HCK, RPSA, TMX3, ITGB6, CELSR2, PIEZO1, VNN1, PCDHB15, NOTCH3, GJC2, VSIG10, SCARF1, CD160, ADGRG6, GPR156, ATP11C, EGF, DSC2, PVR, EPHA10, IGSF3, ASPH, DNER, GPR155, GGCX, XKR8, SLC7A11, MTM1, SLC52A2, ADD3, PRKD1, ST6GALNAC3, SDC3, SGCA, ACVR2A, LAMP2, OXTR, ATP2B1, ADCYAP1R1, TMEM25, ATP7A, TLR2, DCBLD2, ENPP1, SCUBE3, SLC9A1, CD3G, SLC4A1, CACNA1H, REPS1, CLSTN2, TMEM64, FOLH1, TMPRSS9, TSPAN18, SLC36A4, EFNB2, PPP1R9B, SLC9A7, ADAP1, SCARB2, MARCO, TMEM97, FZD8, ADCY7, JAG1, TRPM1, FURIN, LRIG2, TMEM132B, NOS3, CDC42EP1, SIRPA, SLC6A12, ARC, TPRA1, SLC41A1, IRS1, JAM2, LEPR, ANKH, BTC, CIB1, IGSF9, FCMR, MIP, FZD10, SLC26A6, SLC16A4, SLC26A4, CD164, OSMR, GRIA1, MRC1, ADIPOR1, RYR1, AQP3, PKP3, ADRA2B, IL4R, FZD2, NOTCH2, SYNE2, VSIG8, SLC16A3, SLC5A2, IL1R1, VSTM1, EDA, SCAMP1, ANOS1, KCNU1, GPR160, MMP14, PDPN, BMPR1A, LPP, ANXA13, SUCO, PNPLA2, IGSF9B, CNTNAP2, KCNJ14, PCDHGB6, TNFSF14, NPR1, SLC10A4, MC5R, SV2A, CACHD1, CD163, SLC45A1, SLC16A6, RTN4RL2, VSIG10L, OLR1, ELAPOR1, ARL6, XKR3, CNNM2, P2RX1, LRP5
